Paper: PMC7347218
Gene lists read by software from the paper's tables and supplementary files (Rummagene). Names were converted to human gene symbols, whatever the organism studied; row order is not kept.

Column: pone.0232072.s009.xlsx-Sheet1-Gene
Caption: real-time PCR was performed using a CFX384 Touch Real-Time PCR Detection System (Bio-Rad). See **S3 Table**  RT-PCR primers.(XLSX)  Click here for additional data file
Genes (18): CDO1, VEGFA, CA9, CAD, MDH1, ASS1, PKM, SLC1A3, ADSS2, GOT1, ASNS, MDH2, GLS, GCLC, CPS1, GLUL, NDRG1, GOT2
